Paper: PMC12890581
Gene lists read by software from the paper's tables and supplementary files (Rummagene). Names were converted to human gene symbols, whatever the organism studied; row order is not kept.

Column: MBO3-15-e70230.nxml-Table_1-Name
Genes (7): C3, C5, C4A, C2, C6, C7, C9
